Paper: PMC4838597
Source: Rummagene, which extracts columns of genes from supplementary tables. Genes are given as human symbols even where the study used another organism, and not in the table's order.

Column: v1.xml-Table_1-Protein
Genes (17): ATN1 GARIN3 HCFC1 HMGN2 HOXA5 HOXB6 HOXC6 HOXD4 NHERF2 NUCKS1 PARK7 PNPLA7 RNPS1 SART1 SBF1 SRSF4 TENT4A
